Paper: PMC5189936
Source: Rummagene, which extracts columns of genes from supplementary tables. Genes are given as human symbols even where the study used another organism, and not in the table's order.

Column: pgen.1006477.s017.xlsx-183DEGs_interaction_model-183_mRNA_DEGs_62_down-regulated_and_121_up-regulated_genes_identified_using_age_tissue_interaction_contrast_in_limma
Caption: tumor differently in the young cohort compared to the old cohort (age-dependent tumor-normal difference) (**S1 File**)  An excel supplementary file includes supplementary tables longer than one page.(XLSX)  Click here for additional data file
Genes (168): ACAP1, ADAMTS1, ADAMTSL2, ADGRF1, ALDOC, ANGPTL7, APLN, APOE, AQP11, ASB13, BAMBI, BASP1, C1R, C1S, C2, C4A, CADM2, CARMIL2, CARTPT, CCDC74B, CCL19, CCL21, CCL5, CCR7, CD163L1, CD180, CD19, CD2, CD37, CD3D, CD3E, CD3G, CD6, CD79A, CD84, CD96, CDH26, CDKN2B, CEACAM20, CFB, CHRD, CLGN, CLSTN3, CMTM8, CNTN1, COL28A1, COL2A1, COLGALT1, CP, CPA3, CRISP2, CRYM, CTSK, CXCL13, CXCR4, CYP1A2, CYP3A43, CYP51A1, DNAJA4, DOCK2, DRP2, E2F2, ELANE, ELN, ELOVL2, ELOVL7, ENPEP, EOMES, EPHA3, ERG, F10, FAM3D, FLRT2, FMOD, FOLH1, GJD3, GLI2, GPR183, GPR37L1, GPR88, GPRIN3, H2AC13, H2AC15, H2BC14, H4C13, HES1, HES6, HLA-DMB, HLA-DOB, HOXA2, HS3ST1, IGSF5, IKZF1, IL18R1, IL7R, INSIG1, ITK, JAML, KLRB1, LAX1, LIMD2, LMAN1L, LTB, LTB4R2, LTF, LUM, LYZ, MALL, MAP2, MASP1, MESP1, MMP7, MMP9, MXRA8, NAMPT, NCAM2, NKG7, NRG4, NUP62CL, NXPH4, OR4F21, P2RX2, P2RY1, P3H2, PAPLN, PCDH10, PCOLCE, PDE3B, PHLDA2, PLP1, PPP2R2C, PRKCQ, PTPRC, PTPRO, PYHIN1, RALYL, RELN, RETREG1, RIPOR3, SALL3, SAMD3, SASH3, SCD, SCML4, SERPINA3, SLAMF6, SLC35F1, SLC46A3, SMS, SNCA, SOX10, ST6GALNAC5, STK33, SULF1, TBX19, TBX5, TGM2, THBS2, TIAM1, TMEM178A, TPSAB1, TRAF3IP3, TRPC4, UBD, VWA2, ZC3H12A, ZIC2, ZIC5

Column: pgen.1006477.s017.xlsx-IPA_regulator_for_121_DEGs-IPA_upstream_regulator_prediction_based_on_the_expression_of_121_age-related_differentially_expressed_genes_up-regulated_in_young
Genes (606): ACKR3, ADAM8, ADAMTS9, ADAMTSL4, AEBP1, AFM, AGER, AGO1, AGO2, AGO3, AGO4, AGT, AKIRIN2, ALOX5, ALYREF, AMELX, AMFR, ANG, ANGPT2, APLNR, APOC1, APOE, APP, AREG, ARF6, ASCL2, ASGR1, ASPN, ATF1, ATP7A, BAG3, BAX, BCAR1, BCL11B, BCL2L1, BCL6, BIRC5, BMI1, BMP2, BMP4, BMPR1A, BNIP3L, BRD4, BRMS1, BTBD7, BTC, BTK, C3, CA9, CACTIN, CAMP, CASP3, CBFB, CBL, CBX8, CC2D1A, CCL18, CCL19, CCL2, CCL5, CCN2, CCND1, CCR1, CCR2, CCR5, CD151, CD164, CD2, CD244, CD276, CD28, CD300LF, CD3E, CD3G, CD4, CD40LG, CD44, CD47, CD5L, CD9, CD93, CD99, CDCA2, CDK9, CDKN1A, CDKN2A, CEBPA, CEBPE, CHTOP, CHUK, CIITA, CIP2A, CLDN2, CLDN7, CLEC11A, CLIC4, COL9A1, CORT, CREB1, CREB3, CREBBP, CSF1, CSF2, CSF3, CSF3R, CTNNB1, CTSC, CTSS, CUX1, CXCL10, CXCL11, CXCL12, CXCL6, CXCL9, CYP1A2, CYP1B1, CYP4A11, DDB1, DDB2, DDR1, DDT, DDX3X, DEPTOR, DICER1, DKK3, DLC1, DLL3, DNAH8, DNAJA4, DNTTIP1, DPY30, DYRK1B, EBF1, EBI3, EDN1, EEF1D, EFEMP2, EFNB1, EFNB2, EGF, EGFR, EGR1, EID2, ELANE, ELF3, ELF4, ELMO1, ENG, EP300, EPHX2, EPO, ERBB2, ERBIN, ERG, ESR1, ETS1, ETS2, ETV4, EZH2, F2R, F3, FADD, FANCA, FANCC, FANCE, FANCF, FANCG, FANCL, FAS, FERD3L, FGF1, FGF13, FGF16, FGF3, FGFR2, FGFR3, FKBP1A, FKBP8, FLCN, FLT3LG, FMOD, FMR1, FN1, FOSL1, FOXC1, FOXC2, FOXO1, FOXO4, FOXP3, FRZB, GABPA, GABPB1, GADD45A, GATA1, GATA2, GATA3, GATA6, GBP2, GBX2, GDF2, GFI1, GFRA1, GIT1, GLI2, GNA15, GNAI2, GNL3, GNLY, GNRH2, GPD1, GPR37L1, GPR68, GTF3A, HAS2, HBEGF, HDAC1, HDAC10, HDAC3, HEPH, HERC5, HES7, HGF, HIF1A, HINT1, HLA-G, HMGB2, HNRNPL, HOXA10, HOXA7, HOXA9, HOXB7, HPSE, HRAS, HS6ST1, HS6ST2, HTT, HUWE1, ICAM1, ICOS, ID2, ID3, ID4, IFI16, IFNA2, IFNB1, IFNG, IFNGR1, IFNL2, IGF1, IGF2, IGFBP3, IKBKB, IKBKE, IKZF1, IKZF4, IL10, IL11, IL12A, IL12B, IL12RB2, IL13, IL15, IL17A, IL17B, IL18, IL19, IL1A, IL1B, IL1R1, IL2, IL20, IL21, IL23A, IL27, IL2RG, IL3, IL32, IL4, IL5, IL6, IL6R, IL7, IL7R, INHBA, INSIG1, INSR, IRF1, IRF3, IRF4, IRF5, IRF8, ITGA1, ITGA4, ITGA5, ITGB2, ITGB4, ITK, JAG1, JAG2, JAK2, JDP2, JUN, JUND, KAT2A, KAT5, KCNN4, KDM2B, KDM8, KEAP1, KIF3A, KIT, KITLG, KLF2, KLF5, KLK4, KLRB1, KLRD1, KRT14, KRT17, KSR1, L1CAM, LAMA1, LCK, LEF1, LEFTY2, LIF, LILRB1, LITAF, LMX1A, LMX1B, LOXL1, LOXL2, LRP1, LRRC26, LTA, LTB, LTBR, LY86, LYN, MAML1, MAML2, MAML3, MAP2K1, MAP2K3, MAP3K10, MAP3K14, MAP3K7, MAPK1, MAPK14, MAPK3, MAPK8, MATK, MBD1, MBD2, MECP2, MED13, MEFV, MEIS2, MEOX1, MIB1, MIF, MITF, MMP12, MMP3, MMP9, MOG, MRC1, MRTFA, MRTFB, MSC, MSGN1, MSI1, MSLN, MSR1, MTA1, MTBP, MTF1, MTOR, MUC5AC, MYB, MYC, MYD88, N4BP2L2, NAGLU, NAP1L1, NCOR1, NCR1, NCR3, NCSTN, NDST2, NEU3, NEUROG1, NFATC1, NFATC2, NFE2L2, NFKB1, NFKB2, NFKBIA, NFKBIB, NGF, NKX2-1, NKX2-3, NKX3-1, NKX3-2, NLRP12, NODAL, NOP58, NOS2, NOTCH3, NPM1, NQO1, NQO2, NR1H2, NR1H3, NR3C1, NR4A1, NUDT2, ORAI1, OSM, P2RX4, PAK1, PAK6, PATZ1, PAX5, PAX6, PAX9, PDGFA, PDGFD, PGF, PGK1, PHF8, PIAS2, PIAS3, PIGR, PLAG1, PLAU, PLAUR, PML, PNPT1, PODXL, PPARG, PRAG1, PRDM1, PRKAA1, PRKAA2, PRNP, PROCR, PRPF4, PRSS8, PSEN1, PTBP1, PTEN, PTF1A, PTGER2, PTGER4, PTGS2, PTHLH, PTMA, PTPN11, PTPRCAP, PTX3, RAB23, RAF1, RAG1, RAPGEF4, RAX, RB1CC1, RBM15, RBPJL, RC3H1, RECK, RELA, RELB, RET, RFXANK, RLIM, RNF111, RNF17, RPA1, RPL13A, RPRD1A, RRM2, RUNX1, RUNX1T1, RUNX2, RUNX3, S100A4, SARM1, SATB1, SCUBE3, SDC1, SDC2, SELL, SEMA3F, SERPINE2, SFN, SFRP5, SIN3A, SKIL, SLA, SLA2, SLC16A3, SLC25A13, SLC39A8, SLC9A3, SMAD1, SMAD2, SMAD3, SMAD7, SMARCA4, SMARCB1, SMARCC1, SMARCD3, SMO, SNAI1, SNAI2, SNW1, SOD2, SOST, SOX1, SOX11, SOX12, SOX9, SP1, SPEN, SPI1, SPP1, SRA1, SRF, ST8SIA1, STAMBP, STAP2, STAT1, STAT2, STAT3, STAT5A, STAT6, STK11, SULF1, TAB1, TAB2, TADA2B, TAF4, TAGLN, TAT, TBX20, TBXT, TCF12, TCF3, TCFL5, TCL1A, TFAP2C, TGFB1, TGFB3, TGFBR1, TGFBR2, THBS2, TICAM1, TICAM2, TMBIM1, TMPRSS2, TNF, TNFAIP6, TNFRSF11A, TNFRSF14, TNFRSF1A, TNFRSF1B, TNFRSF8, TNFRSF9, TNFSF12, TNFSF15, TNNI3, TONSL, TP53, TP73, TRADD, TRAF2, TRAF6, TRAT1, TREM1, TRPV4, TWIST1, TXK, TXNDC5, UBE2K, UBP1, USP6, VCL, VEGFC, WNT5B, WWP2, YWHAE, YY2, ZBTB7B, ZFP91, ZG16B, ZIC1, ZIC2, ZMIZ1, ZNF217, ZNF219, ZNF350, ZNF384, ZNF423, ZNF451, ZNF521

Column: pgen.1006477.s017.xlsx-70_Inflammation-related_DEGs-70_of_121_upregulated_DEGs_from_the_age_tissue_interaction_contrast_classified_in_inflammatory_and_immune_related_pathways_by_IPA
Genes (70): APOE, C1R, C1S, C2, C4A, CCL19, CCL21, CCL5, CCR7, CD163L1, CD180, CD19, CD2, CD37, CD3D, CD3E, CD3G, CD6, CD79A, CD84, CD96, CDKN2B, CFB, COL2A1, CP, CPA3, CXCL13, CXCR4, DOCK2, E2F2, ELANE, ELN, EOMES, EPHA3, ERG, F10, FMOD, GLI2, H4C13, HES1, IKZF1, IL18R1, IL7R, ITK, JAML, KLRB1, LAX1, LTB, LTB4R2, LTF, LUM, LYZ, MASP1, MMP7, MMP9, MXRA8, NKG7, P2RX2, PCDH10, PDE3B, PRKCQ, PTPRC, PTPRO, SASH3, SERPINA3, SLAMF6, TGM2, THBS2, TIAM1, TPSAB1

Column: pgen.1006477.s017.xlsx-22_DEmiRs-183_DEGs_interaction-Unnamed_3
Genes (17): CD2, CD6, CDH26, CRYM, GPRIN3, IKZF1, MAP2, MMP7, PDE3B, PLP1, RIPOR3, SERPINA3, SLC35F1, TBX5, TPSAB1, TRPC4, ZIC5

Column: pgen.1006477.s017.xlsx-22_DEmiRs-183_DEGs_interaction-Unnamed_4
Genes (16): ASB13, ELOVL2, ELOVL7, ENPEP, FLRT2, GPR88, IKZF1, LTF, MAP2, PLP1, RETREG1, RIPOR3, SMS, ST6GALNAC5, ZIC2, ZIC5

Column: pgen.1006477.s017.xlsx-22_DEmiRs-183_DEGs_interaction-Unnamed_5
Genes (17): CADM2, CCR7, CD180, CD3E, CLGN, CRYM, EPHA3, INSIG1, MESP1, PDE3B, PHLDA2, PRKCQ, PTPRO, SALL3, SNCA, STK33, TRAF3IP3

Column: pgen.1006477.s017.xlsx-22_DEmiRs-183_DEGs_interaction-Unnamed_6
Genes (16): BASP1, C1S, CD79A, CD84, CRISP2, EOMES, GJD3, LIMD2, MASP1, NAMPT, OR4F21, PYHIN1, SALL3, SLC35F1, SULF1, ZC3H12A

Column: pgen.1006477.s017.xlsx-22_DEmiRs-183_DEGs_interaction-Unnamed_7
Genes (16): ADGRF1, APLN, CADM2, CCL19, CD3E, CD84, CD96, CDKN2B, CYP3A43, CYP51A1, ELOVL7, ERG, FLRT2, GJD3, PTPRO, SCML4

Column: pgen.1006477.s017.xlsx-22_DEmiRs-183_DEGs_interaction-Unnamed_8
Genes (15): CD3E, CXCL13, CYP1A2, ELOVL2, FLRT2, GPR37L1, LMAN1L, MALL, PPP2R2C, PYHIN1, RETREG1, RIPOR3, SASH3, SCD, TBX5

Column: pgen.1006477.s017.xlsx-22_DEmiRs-183_DEGs_interaction-Unnamed_9
Genes (16): ADAMTS1, CCR7, ERG, FLRT2, GLI2, IKZF1, LAX1, P3H2, PPP2R2C, PTPRO, SLAMF6, SLC35F1, SULF1, TIAM1, TRAF3IP3, ZIC5

Column: pgen.1006477.s017.xlsx-22_DEmiRs-183_DEGs_interaction-Unnamed_10
Genes (14): BASP1, CARTPT, CD96, CYP3A43, DRP2, ERG, GJD3, MASP1, PDE3B, PPP2R2C, SALL3, SLAMF6, TGM2, THBS2

Column: pgen.1006477.s017.xlsx-22_DEmiRs-183_DEGs_interaction-Unnamed_11
Genes (12): ANGPTL7, CADM2, CD3E, CD3G, COL2A1, ELOVL7, FLRT2, IKZF1, PRKCQ, SLAMF6, TBX5, TIAM1

Column: pgen.1006477.s017.xlsx-22_DEmiRs-183_DEGs_interaction-Unnamed_12
Genes (16): BASP1, CCL5, CD84, CDKN2B, CP, ENPEP, EPHA3, MAP2, MESP1, PAPLN, PHLDA2, RALYL, SAMD3, SCML4, SMS, TMEM178A

Column: pgen.1006477.s017.xlsx-22_DEmiRs-183_DEGs_interaction-Unnamed_13
Genes (16): ALDOC, C1R, C1S, C2, CD84, CD96, CDKN2B, CYP51A1, IKZF1, ITK, LYZ, P2RY1, PTPRO, SCD, TBX19, THBS2

Column: pgen.1006477.s017.xlsx-22_DEmiRs-183_DEGs_interaction-Unnamed_14
Genes (15): APLN, AQP11, CCR7, CD6, E2F2, GPR88, LIMD2, LTF, LYZ, OR4F21, PAPLN, SCML4, SLC35F1, TGM2, TIAM1

Column: pgen.1006477.s017.xlsx-22_DEmiRs-183_DEGs_interaction-Unnamed_15
Genes (16): BAMBI, CD6, CD96, CDKN2B, CYP3A43, FMOD, GLI2, GPR88, GPRIN3, IKZF1, KLRB1, NCAM2, PLP1, PTPRO, SCML4, THBS2

Column: pgen.1006477.s017.xlsx-22_DEmiRs-183_DEGs_interaction-Unnamed_16
Genes (14): ANGPTL7, AQP11, CCL5, COLGALT1, DOCK2, GLI2, ITK, LIMD2, LMAN1L, NUP62CL, PPP2R2C, RIPOR3, SASH3, SCML4

Column: pgen.1006477.s017.xlsx-22_DEmiRs-183_DEGs_interaction-Unnamed_17
Genes (15): APLN, AQP11, CCL19, CCR7, CD180, COL2A1, CPA3, EPHA3, HS3ST1, MALL, MMP7, SASH3, TBX19, THBS2, TIAM1

Column: pgen.1006477.s017.xlsx-22_DEmiRs-183_DEGs_interaction-Unnamed_18
Genes (16): ADGRF1, APOE, BAMBI, CD6, CDKN2B, CP, CXCR4, ELANE, ELN, H2AC13, IGSF5, NXPH4, PTPRC, SNCA, TIAM1, ZIC5

Column: pgen.1006477.s017.xlsx-22_DEmiRs-183_DEGs_interaction-Unnamed_19
Genes (12): C1S, CD84, CYP51A1, E2F2, FAM3D, GPR88, GPRIN3, HS3ST1, SASH3, SCML4, SULF1, TBX19

Column: pgen.1006477.s017.xlsx-22_DEmiRs-183_DEGs_interaction-Unnamed_20
Genes (15): ADAMTS1, ADAMTSL2, ASB13, BAMBI, CARMIL2, CD180, CHRD, E2F2, EPHA3, LIMD2, MALL, SULF1, TGM2, THBS2, ZIC5

Column: pgen.1006477.s017.xlsx-22_DEmiRs-183_DEGs_interaction-Unnamed_21
Genes (14): ANGPTL7, ASB13, BAMBI, CADM2, ENPEP, EOMES, GJD3, IKZF1, LYZ, MASP1, SLC46A3, TGM2, TRPC4, ZIC5

Column: pgen.1006477.s017.xlsx-22_DEmiRs-183_DEGs_interaction-Unnamed_22
Genes (14): AQP11, CCR7, CD180, CD3G, CHRD, CXCR4, ELOVL2, GJD3, MASP1, PAPLN, SLAMF6, SLC35F1, TGM2, TIAM1

Column: pgen.1006477.s017.xlsx-22_DEmiRs-183_DEGs_interaction-Unnamed_23
Genes (15): APLN, CADM2, CCL5, CDKN2B, CP, CPA3, ERG, GJD3, HOXA2, IL18R1, JAML, LIMD2, MMP7, PCDH10, SAMD3

Column: pgen.1006477.s017.xlsx-22_DEmiRs-183_DEGs_interaction-Unnamed_24
Genes (14): BASP1, CDKN2B, COLGALT1, CPA3, DOCK2, E2F2, GJD3, IL18R1, MAP2, PAPLN, PTPRO, SCD, TBX5, TRAF3IP3

Column: pgen.1006477.s017.xlsx-22_DEmiRs-183_DEGs_interaction-Unnamed_25
Genes (12): ADAMTSL2, CD96, CYP3A43, DOCK2, FAM3D, IKZF1, IL18R1, LIMD2, PLP1, PPP2R2C, PTPRC, SCD

Column: pgen.1006477.s017.xlsx-22_DEmiRs-183_DEGs_interaction-Unnamed_26
Genes (12): ASB13, BASP1, CCL5, DRP2, ELN, GPR183, GPR37L1, MAP2, NCAM2, PCOLCE, SLC35F1, STK33

Column: pgen.1006477.s017.xlsx-22_DEmiRs-183_DEGs_interaction-Unnamed_27
Genes (13): CDH26, CDKN2B, DRP2, FLRT2, GPRIN3, MAP2, MASP1, NUP62CL, PYHIN1, SLC35F1, SNCA, SULF1, ZIC2

Column: pgen.1006477.s017.xlsx-22_DEmiRs-183_DEGs_interaction-Unnamed_28
Genes (12): CADM2, CD6, CMTM8, DRP2, FLRT2, PCDH10, PDE3B, PTPRO, RELN, RETREG1, SASH3, TMEM178A

Column: pgen.1006477.s017.xlsx-22_DEmiRs-183_DEGs_interaction-Unnamed_29
Genes (11): BASP1, CD3D, CD96, GPRIN3, INSIG1, LIMD2, LUM, MASP1, NAMPT, P2RY1, SAMD3

Column: pgen.1006477.s017.xlsx-22_DEmiRs-183_DEGs_interaction-Unnamed_30
Genes (13): ASB13, C1S, CLSTN3, CRISP2, HES1, LIMD2, MMP7, NAMPT, PPP2R2C, RELN, SLC46A3, SNCA, TPSAB1

Column: pgen.1006477.s017.xlsx-22_DEmiRs-183_DEGs_interaction-Unnamed_31
Genes (12): CCL5, COLGALT1, FAM3D, FMOD, GPR37L1, MALL, P2RY1, PTPRO, RELN, SALL3, SLC46A3, SULF1

Column: pgen.1006477.s017.xlsx-22_DEmiRs-183_DEGs_interaction-Unnamed_32
Genes (12): ANGPTL7, CD180, DRP2, FLRT2, GPRIN3, IKZF1, INSIG1, MALL, PCDH10, PHLDA2, RIPOR3, TBX19

Column: pgen.1006477.s017.xlsx-22_DEmiRs-183_DEGs_interaction-Unnamed_33
Genes (12): ADAMTS1, ASB13, CCL21, CCR7, GJD3, GLI2, H4C13, JAML, SALL3, ST6GALNAC5, THBS2, TIAM1

Column: pgen.1006477.s017.xlsx-22_DEmiRs-183_DEGs_interaction-Unnamed_34
Genes (10): CD96, CDH26, CTSK, GLI2, MMP9, PHLDA2, PPP2R2C, PTPRO, ZC3H12A, ZIC5

Column: pgen.1006477.s017.xlsx-22_DEmiRs-183_DEGs_interaction-Unnamed_35
Genes (10): ALDOC, ELOVL2, ELOVL7, HES1, NAMPT, RIPOR3, SCD, TBX19, TBX5, TGM2

Column: pgen.1006477.s017.xlsx-22_DEmiRs-183_DEGs_interaction-Unnamed_36
Genes (10): CHRD, CMTM8, E2F2, ELN, ELOVL2, ERG, MASP1, MXRA8, NUP62CL, ZIC5

Column: pgen.1006477.s017.xlsx-22_DEmiRs-183_DEGs_interaction-Unnamed_37
Genes (12): ELN, GPR37L1, GPRIN3, LAX1, LIMD2, LUM, LYZ, MASP1, MXRA8, P2RY1, TRPC4, ZC3H12A

Column: pgen.1006477.s017.xlsx-22_DEmiRs-183_DEGs_interaction-Unnamed_38
Genes (9): ASB13, CNTN1, CXCL13, GPR88, MAP2, MESP1, P2RX2, RIPOR3, TRPC4

Column: pgen.1006477.s017.xlsx-22_DEmiRs-183_DEGs_interaction-Unnamed_39
Genes (9): C2, CHRD, COLGALT1, F10, GPR37L1, P2RY1, PCDH10, PDE3B, VWA2

Column: pgen.1006477.s017.xlsx-22_DEmiRs-183_DEGs_interaction-Unnamed_40
Genes (10): CDKN2B, CLSTN3, CRYM, CYP51A1, DRP2, HES1, NAMPT, STK33, TBX19, VWA2

Column: pgen.1006477.s017.xlsx-22_DEmiRs-183_DEGs_interaction-Unnamed_41
Genes (10): C1S, CCL21, CYP1A2, EPHA3, INSIG1, MXRA8, PLP1, ST6GALNAC5, TBX19, TPSAB1

Column: pgen.1006477.s017.xlsx-22_DEmiRs-183_DEGs_interaction-Unnamed_42
Genes (7): CLGN, E2F2, GPR37L1, HES1, LIMD2, RETREG1, SLC46A3

Column: pgen.1006477.s017.xlsx-22_DEmiRs-183_DEGs_interaction-Unnamed_43
Genes (6): ANGPTL7, APLN, COL2A1, IL18R1, PCDH10, TGM2

Column: pgen.1006477.s017.xlsx-22_DEmiRs-183_DEGs_interaction-Unnamed_44
Genes (5): DRP2, GLI2, GPR88, IGSF5, INSIG1

Column: pgen.1006477.s017.xlsx-79_outlier_genes_by_COPA-79_over-expressed_outlier_genes_identified_by_COPA
Genes (69): ADAM7, ADGRF1, ADGRF5, AGT, ALOX15, ALX4, ANGPTL3, AQP12A, ATOH1, BRSK2, C1QTNF3, C2CD4A, CDHR4, COL2A1, CRYBA4, CST2, DEFA5, DEFA6, DKK4, DMRT3, DNAH8, EPHA6, ERG, ETV1, FAM47E, GABRA1, GDA, GPR83, GPRC5D, HPGD, IDO1, KLK14, LEF1, LILRA3, LRG1, LYG2, MMP1, MSMP, MYH13, NKX2-1, NKX2-2, NOL4, NOS2, OR2T27, PNLIP, PRB2, PROC, PROX1, RIMBP2, ROPN1L, S100A12, SCGB1D4, SERPINA11, SLC22A10, SLC3A1, SLC7A10, SLCO1A2, SLCO1B3, SMC1B, SPDYA, SPHK1, SPINK1, STAP1, TAS1R1, TDO2, UGT2B7, ZIC2, ZIC3, ZIC5

Column: pgen.1006477.s017.xlsx-98_DEGs_between-tumor_compare-Unnamed_0
Genes (85): ADGRF1, ADRA2A, AGR2, ALDH2, ANGPTL4, ASB13, ATP7B, BAMBI, BCL6, C2, CA3, CCL11, CCNP, CD24, CDCA7, CDK6, CNTFR, COL2A1, CSF3R, EAF2, ELAPOR1, ERG, FAM234B, FAM3D, FMOD, FZD3, GCHFR, GGCT, GRM2, H4C13, HES1, HHIP, HOXA5, HS3ST1, IL1B, INPP4B, IRX6, JSRP1, KCNK3, KLHL15, KRTAP13-1, LBH, LRRC25, MAP2, MARCO, MEFV, MSLN, NABP1, NAMPT, NXPH4, OSBPL7, PABPC1L2A, PCDH17, PLA2G7, PLAUR, PPP1R3C, PRAC1, RAPGEF5, RBM24, RDH16, REG1B, RELN, SBNO2, SLC10A5, SLC46A3, SOX8, STON1, SYTL2, TAFA5, TET1, TMEM145, TMEM178A, TMEM79, TNNT2, TRIM46, TTC39C, UGT1A3, UPP1, USP54, WDR5B, WNT5A, ZIC2, ZIC5, ZNF439, ZNF615

Column: pgen.1006477.s012.docx-0-gene
Caption: of the 62 genes grouped into metabolic pathways. Twenty of the 21 metabolism-related genes (**S2 Table**)  21 of 62 down-regulated DEGs from age:tissue interaction contrast classified in the metabolic pathways.(DOCX)  Click here for additional data file
Genes (20): ALDOC, APLN, CARTPT, CRYM, CYP1A2, CYP3A43, CYP51A1, ELOVL2, ELOVL7, GPR88, INSIG1, NAMPT, NXPH4, P2RY1, PLP1, RELN, SCD, SMS, SNCA, ST6GALNAC5
